Paper: PMC10354256
Source: Rummagene, which extracts columns of genes from supplementary tables. Genes are given as human symbols even where the study used another organism, and not in the table's order.

Column: fnagi-15-1210191.pdf-1-Effect_on_translation_and_significance
Genes (9): BACE1, NRG1, APP, CAV1, MAPK3, MAPT, PDCD4, DAPK1, TIGAR

Column: fnagi-15-1210191.pdf-2-Target
Genes (16): BDNF, BACE1, VEGFA, MCOLN1, SYNJ1, LIF, MFN2, STAT3, ZNF346, IGF1, NAV3, MAPK14, SOX9, NLRP3, PTEN, ADAM10

Column: fnagi-15-1210191.pdf-3-Target
Genes (20): OPTN, BCL2L2, APP, GRIN2A, MAPK10, COX10, ADAM10, BDNF, SYT1, STAT3, BACE1, COX6A2, DLG1, REST, VAMP2, NDUFC2, NLRP3, PTPA, SQSTM1, SIRT1
